Source: Rummagene, which extracts columns of genes from supplementary tables. Genes are given as human symbols even where the study used another organism, and not in the table's order.

Genes (6): MMP9, PTGS2, GAPDH, E2F1, NAV2, IL6
Column: CTM2-11-e376-s001.docx-1-Gene_name
Caption: healthy samples (Figure 1A). The clinically relevant information and spreadsheet are shown in Table **S1**  Supporting Information  Click here for additional data file

Paper: PMC8087903
